Paper: PMC9603981
Gene lists read by software from the paper's tables and supplementary files (Rummagene). Names were converted to human gene symbols, whatever the organism studied; row order is not kept.

Column: ijms-23-12343.nxml--Antibody_Name
Caption: 0.1% Tris-buffered saline with Tween-20, the protein was probed with primary antibodies listed in **Table 1**  Information of the antibodies used in this studyTsg101CD9HSP70CalnexinCD63GJA1SLC39A14Transferrin
Genes (5): CD63, CD9, GJA1, HSPA1A, SLC39A14
